Paper: PMC6754078
Source: Rummagene, which extracts columns of genes from supplementary tables. Genes are given as human symbols even where the study used another organism, and not in the table's order.

Column: fgene-10-00879.nxml--Sirtuins
Caption: 1.929 and 1.626, respectively (Yoshihara et al., 2009) than in normal ovarian tissues ( **Table 1**)  The significant changes of sirtuin (SIRT) expression between different types of OC and normal tissues (Oncomine)Ovarian CarcinomaLog2 FCSIRT1SIRT2SIRT3SIRT4SIRT5SIRT6SIRT7
Genes (7): SIRT7 SIRT5 SIRT4 SIRT6 SIRT3 SIRT1 SIRT2
